Gene lists read by software from the paper's tables and supplementary files (Rummagene). Names were converted to human gene symbols, whatever the organism studied; row order is not kept.

Genes (6): MAZ, MYC, SP1, FOXO4, PAX4, LEF1
Column: molecules-27-05595.nxml--TF
Caption: potential to regulate ODEGs in the co-expression network are listed in Table 4 and **Table 5**  Related TFs listPAX4MAZMYCNFATFOXO4SP1LEF1

Paper: PMC9458043
